Paper: PMC11388708
Gene lists read by software from the paper's tables and supplementary files (Rummagene). Names were converted to human gene symbols, whatever the organism studied; row order is not kept.

Column: mmc2.xlsx-Figure_1E-Prediction_of_downstream_genes_by_QIAGEN_Ingenuity_Pathway_Analysis_2000-2021_QIAGEN_All_rights_reserved
Genes (197): ACTN4 ANKRD55 ANLN APBB1 APP AR ARRB2 ATG16L1 BIRC3 BMI1 BMP4 BRCA1 BRD4 BRD7 BRF1 C2 CALCOCO2 CAND1 CAPRIN1 CARD10 CCDC8 CD40LG CD44 CD5 CDC42 CDC5L CDK2 CDK9 CDKN2D CEBPA CELF1 CFL2 CHD3 CHD4 CIT CIZ1 CMTR1 COPS5 COX15 CRY1 CUL1 CUL4B CUL5 CUL7 CYLD DDX23 DDX39B DLD DLG4 DNTT DUSP1 EED EFTUD2 ELAVL1 FANCD2 FBXO6 FGF11 FGFR1 FLT3 FMOD FN1 FUBP3 FYN G3BP1 GNB1 GRB2 GSK3A GSK3B HAUS5 HDAC5 HEATR3 HEXIM1 HIF1A HMGA1 HMGA2 HNRNPA1 HNRNPD HNRNPK HNRNPL HNRNPM HNRNPUL2 HSD17B10 IGF2BP3 IL7R IQGAP1 ISG15 ITGA2B ITGA4 IVNS1ABP KIF14 KIF20A KPNA4 KRAS KRT17 LARP1 LDLR LGR4 LRRC31 MAB21L2 MARK4 MATR3 MAU2 MCM2 MDM2 MED12 MED9 METTL3 MOV10 MRPS25 MYC NCBP1 NDN NGB NHLRC2 NKX2-1 NONO NOS2 NOTCH1 NOVA2 NPLOC4 NPM1 NR2C2 NTRK1 NXF1 OAS3 OBSL1 PA2G4 PCBP1 PCBP2 PDHA1 PHB1 PIH1D1 PKM PLEKHA4 PPP1CA PPP1R12A PRC1 PRKAA1 PRPF8 PSIP1 PTBP1 PTBP3 PTPRN PXN QKI RAB18 RAB39B RACK1 RAVER1 RAVER2 RBFOX2 RBM10 RBM45 RC3H1 RC3H2 RDH13 RECQL4 RIOK1 RNF4 RORA RPA1 RPA2 RPTOR SERPINA3 SFPQ SMARCAD1 SNAI1 SNRNP70 SNRPA SOX2 SRC SRRM1 STAU1 SUGP2 SUMO3 SUZ12 TARDBP TFE3 TMPO TRIP4 U2AF2 UBC UBE2M UBE3C UBQLN2 VCAM1 VCL VIRMA VRK1 WNT5A WWP2 YAP1 ZC3H18 ZFP36L2 ZMYM2 ZNF326 ZNFX1
